Gene lists read by software from the paper's tables and supplementary files (Rummagene). Names were converted to human gene symbols, whatever the organism studied; row order is not kept.

Genes (6): CFAP77 EHMT2 OSBPL9 PARG RERE TUBA1C
Column: 41598_2019_Article_41110.nxml--UCSC_gene_symbol
Caption: sites were genome-wide significant (GWS) after Bonferroni correction (p < 5.9 × 10−8). Table **2**  Top 10 Differentially Methylated CpG Sites Associated with OD in EA women (Bonferroni-corrected p-value significance threshold, p < 5.9 × 10−8)PARGRERECFAP77OSBPL9EHMT2[PTPN2][SYNDIG1]TUBA1C[CNST][LINC01163]

Paper: PMC6420601
